Gene lists read by software from the paper's tables and supplementary files (Rummagene). Names were converted to human gene symbols, whatever the organism studied; row order is not kept.

Genes (10): ACAT1, HMGCR, MBOAT7, SCAP, SCD, FAS, LDLR, SREBF1, ABCA1, GAPDH
Column: ijmsv19p0609.nxml--Gene_Symbol

Paper: PMC9108405
